Source: Rummagene, which extracts columns of genes from supplementary tables. Genes are given as human symbols even where the study used another organism, and not in the table's order.

Genes (53): SLC20A2, EFR3B, ABCC4, ADGRA2, CP, TNS1, CLDN5, ELAVL1, ALPL, SLC38A3, CLCN2, TPPP3, TPP1, ITGA10, PLAT, OCLN, NOTCH3, SORBS1, FMO2, NRP1, COL14A1, ACO1, DTNA, JAM2, PROM1, COL4A5, AQP4, SP100, MLC1, ITGB4, COL4A6, FMO1, NEDD4, UTRN, RANBP2, SLC5A6, SLC6A13, SLC38A1, NEBL, ADAM10, SLC6A9, ZEB2, CD163, RECK, CD93, LAMA1, SLC6A11, CTNNA1, CHL1, SOD3, POSTN, ITGA8, P2RX7
Column: 12987_2025_660_MOESM2_ESM.xls-Table2-Supplementary_Table_S2_Differentially_expressed_proteins_and_fold_change_in_the_context_of_BBB_MOD_CON

Genes (38): SLC5A6, MOG, SLC6A9, POSTN, LAMA1, ABCC4, ITGA10, NOS3, ADGRA2, GFAP, SEMA7A, CREB1, NEBL, SORBS1, DTNA, COL4A5, PRKAA1, SLC38A1, ROCK2, NRP1, ITGA8, JAM2, TPPP3, CD163, AQP4, SLC6A13, LRP1, NEDD4, PLAT, CLDN5, ITGB4, ADAM10, CTNNA1, SLC38A3, COL4A6, CP, OCLN, ZEB2
Column: 12987_2025_660_MOESM2_ESM.xls-Table3-Supplementary_Table_S3_A_more_comprehensive_analysis_of_Deps_at_the_BBB

Genes (2048): LRRC17, FAM162B, CLDN7, BRAF, IFI44, CAV1, TNFRSF11B, NTS, ORM1, FNDC1, NOS3, DIO2, DNM1, CDK4, PLA2G2A, IL1RAPL2, MMP8, BATF2, COL4A4, ITGA9, ITGB1BP1, CNGB1, NEUROG2, ESR1, ADAM17, NOL7, CLDN19, TNS1, ANXA5, KIF5C, NOSTRIN, TNFRSF12A, PIK3R1, CRYAB, HNF4A, STUB1, TNFRSF10B, AQP3, TKT, HDAC6, ADSL, CDH1, PYY, ITGA8, NTF3, CYP2C9, BHLHE22, PIGR, CYBA, UCHL1, SEL1L3, HTR3A, CD59, SCG5, ITGB1, EPHA3, NEDD4, PSEN1, MPO, HTR1D, COL14A1, ITGAV, DRD4, HGS, CAV3, NINJ2, MAPK3, PRKACA, PURA, CCL3, CCR6, TET1, NCF1, C11orf87, EBF1, SLC12A2, RHOA, CYSTM1, SEMA5B, VCAN, KCNK3, ABCB4, CD79A, ADORA2B, ABAT, TLR3, SHH, CGA, GPHA2, PRX, CNTN2, HRH3, GAMT, SLC13A3, KITLG, FYN, NNMT, RNASE1, SLC6A3, SRF, TGFA, H2AC8, PGBD5, PBLD, GSR, CLSTN2, MLIP, GPR37L1, PLA2G4A, LILRB1, SMARCA1, DCN, NR1I2, SP100, CSF3, EZR, LRRC55, GFRA1, CYP1A1, SLC19A1, EFNB2, NAIP, PNOC, SMN1, IFNA1, IDO1, SOBP, CALN1, MT-ND1, GCDH, KDM1A, CLEC12A, ANGPT2, IL1A, TAGLN3, MYRIP, MMP25, POSTN, PPP1R12B, XYLT2, HTR1B, IL15, PROSER2, CYBB, TTPA, PIK3C2B, HLA-DQA1, TNFSF12, GET1, SCT, LUC7L3, HTR2C, ROR1, DCBLD1, TSPO, CLU, AKAP6, TEX14, CA12, PLXDC1, GPX7, RAG2, P2RX7, NPY, FBLN5, PSMB9, EFS, SLC5A7, SERPINA1, AKAP7, HLA-DPB1, CTSK, HIF1A, SLC36A1, BEX2, PRKCE, COL15A1, RAB37, ATP10A, LRPAP1, ADIPOR1, CTNNB1, GRIN2A, ZEB2, CFHR3, TFR2, CHIT1, SERPINE1, TF, TAT, AQP6, HBB, CGB3, NUAK2, OPRM1, CLDN11, SLC22A8, TNFRSF14, ABCC8, ITPR1, HBA1, ACTG2, SORT1, APOM, GLP1R, FOS, RPS6KA1, CMPK2, MDM2, SNTA1, TAS2R14, LCK, GPX1, RPRM, PPP2R2B, H4C5, F2RL1, NFKB2, SLC3A2, NPC1, LDHA, GUSB, MMP9, UBL5, MARCHF3, NR3C2, SLC39A8, CXCL16, THBD, SKA1, CCL4, MYL6B, WNT7B, IFI30, LRP1, ITGAM, PRL, KCNJ10, CLN3, PRSS23, SLC16A7, IL1B, CD93, CBX7, PPBP, CAT, B3GAT1, PDE2A, CP, OCLN, SLC22A4, PRF1, HEXB, CLDN23, MYLIP, ATP7A, CLTC, PRKAR2A, FGF19, LIFR, AIF1L, CCL7, UTRN, GAL, GRIA3, ITGB8, ANGPTL4, TREML1, GGT5, STS, GH1, ABCB5, SLC5A3, C4A, SST, DTNA, C4B, PLCB3, MYL2, PLAT, CD86, IFI27L2, GPX5, YTHDF3, CTNND1, CENPA, SIRT3, LAMB1, NCAPG, PRKCH, EGF, DRD2, EGFR, IL16, LAMA4, PDE9A, MSBP2, METTL3, TOP2A, APP, PMS2, SLC22A7, ZCCHC18, PC, ADH1B, TNF, MSR1, ARSB, NLRP9, ADGRB3, HTRA3, MOXD1, SERPINA4, PTPRB, ENHO, SLCO1A2, KCNH2, PDYN, SLC16A2, VWF, NLGN3, SRC, TCF23, MT-ND5, ARSA, PLD1, GRIA4, COX5A, MAP3K11, SLC7A2, CCL20, CHD8, TAC1, OSMR, ZIC3, FOXG1, VPS4B, ABCG2, SLFN12L, CD36, PPM1D, CHEK1, WNK3, CXCL13, DEGS2, PGP, HTT, ENTPD5, JUN, TTYH1, BTD, APOD, EPN1, RAD54B, IGSF10, CD83, IFNAR1, VCL, PSAP, CETP, ADAM10, CHGA, ABCA8, AQP9, PDCD10, RHBDL2, P2RX5, MAP2K1, ADGRA2, MAPT, PDGFC, DBX2, TMSB4X, TNR, KIT, NLRP3, SLC8A2, E2F1, SCN1A, CLDN18, TGIF1, ASS1, NCAN, HAMP, DNAH6, SLC2A10, FAS, AHR, MMP13, USP53, PTN, OLIG2, GC, KLF2, SOD1, HMGCR, NFKBIA, ARTN, BCR, WNK1, DECR1, TIMP3, TICRR, A2M, CCND1, CADM1, YWHAB, NPY5R, CHEK2, SNRPD1, ITGAE, BCL11B, BGLAP, MAPK1, GCA, CACNB1, LCP2, IFNB1, GRIN1, CD14, CALCA, FOXF2, ATG14, SMPD1, MT3, AQP2, TRIM9, PRKAG2, FABP7, SLC20A2, TIE1, SLC27A4, APH1B, SNAI1, TERT, PLSCR1, SLC14A1, CLDN3, NDST1, CES1, F2R, CD28, STAU1, SLC23A2, CXCL12, TLR4, LEPR, KCNE3, FLRT3, MYLK3, CD19, OGFR, RHOH, PTPN2, HSPA12B, HBE1, KCNIP3, PRKACG, SYK, NEIL3, TRO, PROCR, FOXO1, SLC9A1, FCGRT, AHNAK, NISCH, SOX21, NDP, CASP8, TUB, TGFB2, TGFBI, CLCN2, PSMB8, GLRB, INS, FMNL2, ARG1, IL37, FOLR1, APLN, VSNL1, KCNB1, HBEGF, ALB, NME1, CCL24, AURKB, CYP4B1, ETV5, IGFBP2, ENO2, CIITA, KRT222, TNFSF14, RIGI, NR3C1, SLCO3A1, CENPK, CASQ1, DMRTA2, HSPB8, HLA-G, CD46, TNFSF13B, COL26A1, IGF2R, ABCA3, SMOC2, PDCD1, OLR1, CGN, CXCR6, CEBPB, IDUA, SLCO1B1, GRK1, TNFSF13, LAMC2, BCL11A, CD40LG, SSRP1, LCN1, CNTNAP2, IAPP, PIK3CA, CLDN9, MAPK8, IL22RA1, CACNA1A, BRCA2, ASPNAT, MVP, IFIT3, PDLIM2, CACNA1G, PPIB, RAB5A, MAL, RGS17, FXYD1, ITGA2B, TTLL4, REG1A, PLCG1, CACNB3, DCT, NPY1R, MMP27, CACNA1D, IL12B, HSPG2, EFNB1, EPRS1, STEAP4, CCL27, SLC28A2, PRND, PLAGL1, RASSF2, PLSCR2, NTF4, C3, PDCD6IP, CRLF2, LIF, CFB, HGF, SH2D2A, PPP1R9A, CLDN8, LPL, CD1D, GRM8, HSD11B1, KISS1, ABCC9, SLC6A20, BTLA, PRDM8, PILRB, APOLD1, PCDH15, FASLG, SERPINA6, CXCR3, AKR1B10, ENTPD2, TUBB, PDP1, TJP3, HTR1F, IL13, DIO3, CNTF, HDC, HPX, SERPINF1, FNDC5, NEFL, IGF2BP3, ANOS1, FTL, IREB2, TFEB, PHGDH, PTBP1, S100A1, DNAH8, PHF6, PDGFB, GBP1, ITIH4, ADIPOR2, TDRP, GCH1, IL6, FAM171B, PRKCA, RAPH1, IL18R1, SLC25A43, GJA1, MAP2K2, MXRA8, TPD52L1, GPT, SRSF5, DDC, ADORA2A, BCAT1, ACTA1, TREM1, ATP7B, SLCO5A1, PLSCR4, CD163, RORB, SOCS1, PPP3CC, CHI3L1, TRIM25, PIK3C3, IGF1R, FRMD5, PCNA, BMP6, NFKB1, TBXA2R, IL2RG, DLX1, CHRNA7, CCL21, EDN1, JAKMIP1, CD38, SLC16A1, CES4A, CES5A, PNPLA6, TEKT1, SERPINF2, FLVCR2, NREP, SLC6A12, SLC16A9, LDLR, AFM, SELP, NDRG2, MLC1, TNK1, GDNF, FMO1, NOTCH3, ICAM3, CREBL2, RPS27A, GLCE, NRF1, HJV, POMC, CXCL6, DAB1, AGER, TBX1, TNC, TRERF1, KLF4, PSD2, MMRN1, HOXD3, OPTN, DDX5, HTR2B, MYL12A, GALNS, CLDN24, FGFR2, RPSA, CXCL8, PLAC8, JAM3, CASP3, F10, CRHR1, S100A12, CTNNA1, TSC1, NOTUM, SELL, CLIC5, NR1H2, HRH2, PTPRO, STMN4, GATM, CACNA1C, HSPA5, ANGPT1, LRRN3, IGFBPL1, ERVW-1, POLG, TEK, DAPK1, GALR2, PRR36, PDGFRB, HSPA4, FMO2, ROBO4, STAT1, TACR1, CCR5, MKNK1, MAP2, CCDC6, TOLLIP, RAET1L, KCNJ11, VIM, VCAM1, COL7A1, PRDX1, PTS, PFN1, ANGPTL1, NCF4, S100A9, AVPR1B, COL4A3, HSPB6, ADAMTS8, PTK2, RGS6, P2RX4, ROS1, PREPL, GRP, CCL26, ACKR2, BCAR1, NR1I3, CA4, IGF2, IL4, SHBG, MOCOS, SLC2A5, FPR1, TRA2A, SERPINB2, CTNS, SLC6A11, CYP2B6, NME5, NEUROD2, UCN, CASR, NHERF1, RGS4, TACR3, MMP10, CSTB, HBG2, ESRRB, CEP55, LGALS3BP, NPPB, GPX2, ADAMTS13, KCNJ13, SIRPA, HAVCR1, GHSR, SLC4A3, TC2N, ADM, PVR, PAX6, PRKCI, ACE2, PROS1, C4BPA, CYP27A1, CFI, PAK2, APOE, KYAT1, AHSA1, FADD, AQP7, PLK1, MAOB, KEAP1, BTN1A1, SLCO2B1, GLUD1, HPSE, JAK2, BPGM, ZC3HAV1, CKS1B, MMP7, CACNB4, CUBN, TNFRSF1B, SLC13A5, EPO, CA1, BMERB1, ADPRH, FGFBP1, ABCA2, MYL10, LAMC1, SLC22A16, OXA1L, KCNN1, VASP, DLG1, FILIP1, PRRX1, FKBP1A, APOL2, AZGP1, CNBD2, GPX6, CAND2, CXCL2, SP3, TFRC, SLC2A4, MFSD2A, PTGER2, KCNMA1, LGI1, CD44, PCSK5, C5AR1, CHKA, UCMA, PIK3C2G, ASPN, ELAVL2, FAR2, DBH, HMOX1, GHRH, NEBL, CRP, CIDEA, PTGS1, FBN1, MTFR2, FGFR1, NTSR1, GRM3, PLAU, TRPM4, SLC5A6, ATP1A2, LGALS1, GGT1, NR1H3, EP300, CSF1R, HBZ, MTR, BUB1, CYP2U1, PRKAG1, HOXB9, G6PD, HMGB1, MMP2, ITM2A, OAS1, ENPP3, FTMT, SHCBP1, STX3, TGM2, TPP1, NTN1, CKB, EPHA4, ITGA2, CIDEB, PICALM, ELOVL7, TMEM35A, EPCAM, CPB2, PXN, TSC22D3, SULT4A1, KCNJ1, MPP3, ELMOD1, CDK2, CBS, CDKN3, PLTP, SELENOW, CLDN22, SLC7A8, LAMC3, SLC1A3, NEUROD6, NMUR1, TMCC3, MARK4, AKT3, HRH1, C1RL, SLC22A6, SLC7A6, RELB, GPX3, GAPDH, PRKAR2B, COL18A1, MERTK, ATP2B4, IRF9, CRMP1, GABRG2, OPRL1, CTF1, NPR3, IL18, ADIPOQ, XRCC6, BCL7A, GPR55, GAS2L3, VIP, FUT4, GAD1, MEOX2, PRKAR1B, ITGA5, HPRT1, PRKN, NDNF, MLNR, HCLS1, PLVAP, KLB, NTRK1, SLC22A1, ERBB2, ATCAY, CD48, ATM, GZMK, DLX2, ABCG4, TRAF6, APOA1, AXL, GZMH, CEACAM1, EMB, B3GAT2, CCL2, LRP4, MAPK14, ALK, MCAM, IL2, GAST, IL33, SLC12A1, HSPA8, CRH, KMO, SYVN1, IFIH1, NAGLU, ATP1B3, DRD3, IFNA2, NRAS, TRAF4, SLC2A2, TH, ADAM22, ADAMTS12, SCGB1A1, SLC13A4, COMT, ECE1, CSN2, CHAT, PRKD3, ACTC1, NSG2, DHX58, TMC7, MT1A, DNM1L, SPOCK2, CCR2, LRP1B, SPHK2, REN, CFL1, ESR2, NOX4, GP6, SSTR4, PRKCG, RCAN2, LYPD1, TRPV4, STYK1, DRC12, ADORA1, SLC17A5, CACNB2, BCHE, SYT1, ITGB6, TRPV1, ADNP, BDNF, ABL1, MTPN, CSN1S1, SMIM18, NAMPT, SLC22A3, MMP28, RAB11FIP1, PALLD, S100B, PPP1CA, AMD1, TLR7, PRKCZ, RELA, ZFAND3, ABCC5, PLA1A, ACP1, CHRM2, PRKCQ, SUMF1, DUSP4, KRT9, SIRT1, SLC4A4, NAPEPLD, CD4, EPHA2, PDE5A, SLCO4A1, DCK, SLCO6A1, CNR1, ICAM1, PROM1, TIMP1, PIK3R3, RBP1, ADAMTSL4, ILDR2, DDX17, GBP4, MCHR1, OOEP, LAMA1, CD8A, PTGES, AGRN, ARSH, SULT1E1, LRR1, CCKBR, DNMT1, HCK, CXCR4, SMOC1, EDNRB, SLC30A10, WNT7A, HSPA1A, EDN2, S1PR1, SLC6A13, TNPO1, SLC38A4, LDHB, PRKD1, GABRA1, TRAF2, TTR, MYL9, LAMB2, AP3B2, PRKAR1A, DCX, CXCL11, IL6ST, TNFRSF11A, TAC3, HTR7, DRD1, MOGAT2, TGFBR2, NUP210, CANX, TJP2, OXT, TNFRSF19, ADRB1, NKAIN1, SLC22A2, ELN, COTL1, CXCL1, TJP1, GCNT2, MTOR, KCNG2, RAB3C, VDR, CTSD, HTR6, QDPR, ATP5F1E, CD80, WNT5A, PADI2, HSP90B1, SLC6A1, SOX11, PECAM1, SDC4, PRDX5, LRP6, NF1, ENPEP, TTC9B, PMP22, FGF14, PPIG, ATG7, CHRM4, STAT2, CAMKK1, HLA-B, AQP4, THY1, MT2A, FOXP3, AIF1, NPL, PRKAA1, ELAVL3, PTGS2, MYL6, KCNMB4, GBP6, HCRT, CD109, MIA, NTRK3, MSN, F3, EGR1, SLC27A1, HTR1A, FGF7, FEZ1, PPARA, PRKCD, IL10, EMP1, PLEC, CRCP, GLB1, IRF3, ITGA3, CLN5, RGCC, MMP3, TSC2, KCNA5, ROCK2, M6PR, CACNA1F, F13A1, SLC6A8, CD160, PLEKHA5, ITGAL, F2, CST3, KYNU, ANXA1, CYP2D6, MYL7, HCRTR1, CSF2RA, RPL36A-HNRNPH2, ITGA1, LRFN5, SMAD3, GSK3B, LRP8, SNCA, BSG, GNAQ, GRM7, C14orf132, EMP2, PRDX6, CSPG4, CHRM1, MARCKS, SLC2A3, KIF11, SIGLEC5, CXCR5, ROBO1, VAMP2, EVA1A, PDGFRL, OXTR, CCL19, F2RL2, MMP12, EDNRA, PPARG, CCK, SULT1A1, C9orf72, CD47, IGFBP1, CYCS, AGTR1, FGF10, PLG, MEX3A, HMCN1, NT5E, NINJ1, SLC2A1, IRS2, NRP1, TPPP3, CBLN2, SP1, FOXO3, ARG2, CNTNAP1, PSEN2, MB, SOX18, CD9, DYSF, NME4, STAT3, ACHE, PTGER4, LCN2, ACO1, OSM, USP11, ITGB4, TBX18, COMP, DUSP1, PAH, SLCO1B3, LRATD1, GRM1, NPY4R, CTSB, ATP1B2, AR, NID1, PLBD1, EFHC2, ABCC1, MAZ, FABP5, MCL1, DHFR, ENO1, PAM16, MMP17, SLC4A8, SLC22A25, PTGDS, CLDN6, RBM38, PRKCB, TAP2, VLDLR, MGMT, ABCC3, GHRL, VTN, CPT2, VWA1, ITGAD, ITGA6, SORL1, BIRC5, MYLK, ATP1A4, TNFAIP3, ABCF2, FBXL2, ITGB2, HECW2, NPPA, HDAC9, GLUL, SLC9A2, SDC1, SOX10, TREM2, CALCR, FABP3, NTNG1, ASL, POLGARF, SLC22A9, IDS, DMD, CELSR1, OSBPL1A, DTL, CRACD, CDA, COL4A5, POU2F1, KLRK1, NFE2L2, ESAM, ABCG1, BST1, GRM5, PIEZO2, LRRC4C, ATP2A3, CORO2A, JPH1, FBP1, PABPC4L, ACTN4, HSPA1B, SLC29A1, NPR1, MYOCD, LITAF, SLC26A1, EPOR, SLC6A6, PDE7A, TBP, SLCO1C1, RHOD, CYP2D7, SLC29A4, RAC1, CLDN20, ERBB4, PEPD, TINAGL1, CD248, SELENOP, SLC1A2, EPAS1, HFE, SERPINE2, PRKAA2, ETV1, PRKAB2, S1PR5, NKX6-2, MIP, LSR, C7, DUSP2, CD68, ELANE, RAB7A, ATP8A1, MYL3, HRH4, SLC38A3, LGALS3, CCN3, ELK4, LACTB, CLDN15, CPEB2, ODC1, SSTR2, RHOC, GFAP, SLC35F2, MYL1, SLC7A3, TRPM2, MLN, MYL5, CD209, LY75, ABCA6, CTTN, AQP11, CORT, MYL4, TWF1, RLBP1, KCNA1, PPP1R12A, CCDC141, LAMA3, PIEZO1, SLC1A5, NRG1, ABCA1, PLCB1, CSPG5, TPH1, CYP1A2, GAP43, C11orf65, HSF1, HES5, GJB6, RCOR2, GPI, IFNG, LEP, TAF15, AVPR1A, VAV1, ADA, CLEC1B, OGDH, KANK4, GRN, SLC6A17, CCNB1, TLR2, HLA-DRB1, ZYX, S1PR3, CXCL5, HAPLN1, NAT2, DYRK3, IFNAR2, LIPG, TLR8, SEMA3E, CDH10, IL2RB, IKBKB, PLAC1, CD320, HSP90AA1, POLK, GALNT15, GALC, SLC40A1, ACTA2, ASAP3, CCND2, FZD4, GRM4, NCF2, PRNP, TMPRSS11A, CASQ2, SLC9A9, CLMN, MPPED1, PCDH10, PIK3CG, PLCG2, FCGR3A, PTPRZ1, PANK2, GFI1B, DES, SLIT2, UCP2, TSPAN12, CRHR2, CPXM1, ST8SIA3, ADSS2, GCHFR, MTCL3, PDE4A, SLC11A1, GNAI2, CFH, SELE, AKT2, F11R, RDX, ADCY10, CCDC184, CD3D, LRP5, NTSR2, HMGCL, POU3F1, NOTCH4, CDKN2A, AFDN, CDKN1A, ALPL, MC4R, ITGA4, ADGRE5, LAMA2, CHST8, TYRO3, SMN2, RETN, PTK2B, RBFOX1, LMO1, SCG2, MMP1, SDK1, RAB40B, PPM1A, ITGA7, XDH, SLC7A5, MYD88, CLDN17, SPR, LY75-CD302, CXCL14, HP, MFSD6, KIAA0408, OPRD1, PTGER3, KLK8, GEM, CCR3, SLC38A1, TRPM7, MMP14, SLC6A4, AP2A1, KCNN4, SSR3, SLC16A4, CNR2, RBMXL2, COL4A2, PREP, SERPINA3, AMPH, LTF, DISP3, PLCL1, MGLL, FN1, ARF6, JAG1, MPZL2, FOLH1, AFAP1, CLDN25, GRIA2, TIMCC, TIMP4, NPY2R, FGB, SORBS1, MEST, FUT7, FAM167B, CAMK2G, GABRA5, FABP4, KDR, COL4A1, ITIH5, MTHFR, ANPEP, ATXN3, S1PR2, SLC38A2, FHOD3, ARC, HIF3A, MBP, MADCAM1, CDK5R1, CNP, CLCN5, SOX9, OPRK1, ACTB, CTNNA2, SLC46A1, LURAP1, CCN2, RASL10A, WNK4, CSF2, CYP3A4, SLC2A13, CLDN12, FGF21, TNFRSF21, TK1, SLC30A2, TRPC1, TBX15, LHX8, MMP19, SLC32A1, KCNJ5, SLC6A9, MME, DRD5, SCARB1, CTSC, CERCAM, PLCB4, ECM1, MECP2, MAG, SLC22A5, ESM1, CD274, P2RY1, ELAVL4, PHF21B, NOS2, FOXD1, CD55, ABCD1, KNG1, FABP2, SRRM4, TMPRSS13, GSTP1, IRS1, SLC44A1, AZU1, SLURP1, AGRP, GPR139, GCG, CTSS, CDH2, IL6R, DAG1, CDKN1B, CPM, BDKRB1, PROC, THBS1, TUG1, GPRC6A, SALL3, CLEC3B, TMEM107, CDH5, DDX3Y, SULT2A1, KBTBD11, CHI3L2, MAOA, SLC17A6, SREBF2, S100A6, CTNNA3, INSR, TMEFF1, GPX4, ERVFRD-1, NEFH, NGF, JAM2, MMACHC, PNMT, SLC6A5, MELK, DOCK1, EXOC3L2, PTPN11, TNFAIP6, FCAR, LYN, PAM, LMNA, BCAM, CNDP1, ARK2C, SLC19A3, PRKACB, CDC6, GRIN2D, LPA, PLP1, ADCYAP1, MPZ, AKR1C4, TMEM255A, NIBAN1, AGT, GRIN2B, SOD2, SLAIN1, SVOP, TP53, PIK3CB, FGF2, RSAD2, PGF, SLC5A5, PDXK, APEH, GLA, PLAUR, RARRES2, CCR1, RBP4, NFIA, CLDN10, RAB11B, TENM4, LIPC, IL17D, SMAD2, ABCC2, ID3, RECK, APOA4, PDCD1LG2, PTGDR2, ATP5F1B, ITGA10, NOVA2, BMP2, HSPB1, IDH1, CYP3A5, ELAVL1, SLC39A14, IRF6, SYNPO2, CALM1, NES, ACKR3, LY6E, ANKRD6, CCKAR, CELF3, ANG, EPS8L2, PCDH19, HSPA1L, PTEN, SERPINC1, NGLY1, PIK3R2, TSHB, GRIN2C, CACNA1B, AOC3, KCNH1, PRG2, MT-CYB, SRRM3, GPR85, LAMA5, ROCK1, SLC15A2, ITCH, CD40, RNF213, LRP3, PML, NRCAM, CDK6, AQP1, RARRES1, B2M, TIMP2, TNFRSF1A, CEBPD, CPA2, FOXO6, STMN1, NGFR, RAB11A, NAV3, CLDN1, C5, ADAM8, SQSTM1, ITGB5, TSPAN2, SLC7A11, TLCD3B, CCR7, ICA1, SULT1B1, YES1, SLC2A9, MGP, ADRB2, ARHGEF2, TP73, GABBR1, PPARGC1A, VEGFC, MELTF, ABCB11, PINK1, MYL12B, SLC1A1, HEXA, NPW, TOP1, UBB, ZIC1, AKAP12, RANBP2, FH, TNFSF10, SLC11A2, BDKRB2, CITED4, NFKBIZ, AKT1, SLC38A5, ALOX5, TET2, FHL5, DPP4, CES3, CLDN16, TRANK1, ABCC4, GBA1, LRP2, SELPLG, PON1, SULT1C4, CHRM3, PAK3, GAD2, CXCL10, HMBS, EEA1, UGCG, SLC30A5, SLC5A1, RELN, CDC42, VEGFA, CRISPLD1, FAM13A, IGF1, PGR, SH3GL2, BCL2L1, ADAM19, ELOVL2, ALDH2, IFT25, RAMP1, SPP1, CD58, NOS1, DYNC1I1, SLC24A3, SLC1A4, BTG2, CLDN2, CYP46A1, CHL1, KCNJ8, CH25H, ACTG1, CLDN14, ABCB1, SLC7A1, ISM1, RET, ADCYAP1R1, AOC1, PNKD, SOD3, CAMK2B, NPFF, IL2RA, LEF1, CPQ, MMP26, TGFB1, FLT1, PRKAB1, CXCR2, CLDN4, TMPRSS6, CCL5, KRIT1, IL4I1, OGT, PPP2CA, SLC6A19, BCAN, YWHAQ, GRIA1, ITGAX, CHMP2B, BCL2A1, EDN3, BLVRB, EZH2, NFASC, CCDC88A, CCL11, C3AR1, NTRK2, MMP24, SERPINI1, EGLN1, PIK3C2A, HTR2A, LOX, SLC16A12, PTPRF, MYC, IDE, KIF5A, CDK5, PARP1, DIXDC1, LRRK2, ITGB7, CTLA4, KLHL41, TYMP, HEPH, IL22, ALCAM, DHCR7, CYP2C8, PIK3CD, AOX1, SGPP2, BACE1, GBP2, LHX2, ST8SIA6, VIT, CYP1B1, TARDBP, CES2, GNRH1, CREB1, LAMB3, MOG, GABRG1, SLC4A7, NANOS1, GNB3, PAQR5, ANXA2, KCNK2, PDE10A, EXOC3L4, TACR2, VIL1, ITGA11, CXCR1, CXCL9, RNASE3, ITGB3, DNER, COL4A6, ADD2, SLC18A2, CLDN5, YBX1, LIN28B, SLC15A1, IFIT1B, SFPQ, PAK1, ISL1, LBP, APCDD1, MET, CACNA1S, CHIA, EFR3B, CYP2A6, ALDH9A1, MMP11, RALBP1, SLC45A1, SLC29A2, CX3CL1, ICAM2, CASP1, P2RY2, IL17A, ACE, PHF11, SLC43A1
Column: 12987_2025_660_MOESM2_ESM.xls-Table5-Gene_Symbol

Paper: PMC12070522
